Gene lists read by software from the paper's tables and supplementary files (Rummagene). Names were converted to human gene symbols, whatever the organism studied; row order is not kept.

Genes (7): EYA1, SULF1, NCOA2, TRAM1, SLCO5A1, PRDM14, LACTB2
Column: genes-16-01267.nxml-Table_2-Gene

Paper: PMC12652286
